Source: Rummagene, which extracts columns of genes from supplementary tables. Genes are given as human symbols even where the study used another organism, and not in the table's order.

Genes (16): ALDOB, BCL11A, CCR5, CDKL5, CXCR4, DNMT1, EGFR, EMX1, IL2RB, KCNA1, LSP1, MECP2, RIT1, RNF2, RUNX1, SEC61B
Column: 41467_2023_35870_MOESM5_ESM.xlsx-Canonical_PE-adapted_pegRNA-pegRNA
Caption: specified next. To construct pegRNA plasmids, the plasmid backbone was amplified from pGL3-U6-sgRNA-EGFP (Addgene, #**1**)  Supplementary Data 1

Genes (20): ALDOB, BCL11A, CDKL5, CXCR4, DNMT1, EGFR, EMX1, EPHA3, EPHA8, FANCF, IL2RB, KCNA1, LSP1, MECP2, PAH, PRNP, RNF2, RUNX1, SEC61B, UBE3A
Column: 41467_2023_35870_MOESM5_ESM.xlsx-Primers_for_target_seq-NO
Caption: specified next. To construct pegRNA plasmids, the plasmid backbone was amplified from pGL3-U6-sgRNA-EGFP (Addgene, #**1**)  Supplementary Data 1

Paper: PMC9852468
